Source: Rummagene, which extracts columns of genes from supplementary tables. Genes are given as human symbols even where the study used another organism, and not in the table's order.

Genes (10): C3 C9 C4A C5 C6 C7 C2 C12orf57 SUPT20H PLAC8
Column: materials-13-03331.nxml--Condition
Caption: **Table 2**  Set of experimentsC1C2C3C4C5C6C7C8C9C10C11C12C13C14C15C16

Paper: PMC7435613
